Paper: PMC4921463
Gene lists read by software from the paper's tables and supplementary files (Rummagene). Names were converted to human gene symbols, whatever the organism studied; row order is not kept.

Column: Table1.docx-0-Antibody
Caption: controls and Aqua-Fluorescent Reactive dye (Aqua-vivid), a viability dye, for 20 min (Supplementary Table **1**)  List of fluorescent reagents used in this study. (AF, Alexa fluor; APC, Allophycocyanin; ECD, Phycoerythrin-texas red, FITC, Fluorescein isothiocyanate; PB, Pacific blue; PC, Phycoerythrin; PerCP-Cy5.5, Peridinin chlorophyll protein-cyanin 5.5; and PE, Phycoerythrin)  Click here for additional data file
Genes (9): CCR7, CD14, CD19, CD33, CD86, CLEC4C, IL3RA, NCAM1, THBD
